Paper: PMC7566599
Gene lists read by software from the paper's tables and supplementary files (Rummagene). Names were converted to human gene symbols, whatever the organism studied; row order is not kept.

Column: 41598_2020_74288_MOESM1_ESM.xlsx-Table_1-Unnamed_4
Caption: differences in transcriptomes related to treatment with NP and TP using GeneChip Human Gene 2.**1**  Supplementary Tables
Genes (20): AHR ARRDC4 CCL2 CCL24 CHAC1 CXCL8 DDIT3 DDIT4 EGR1 GPR183 HERPUD1 HES1 IRF1 JUN MAFB MTSS1 RUNX3 SESN2 TXNIP ZNF555

Column: 41598_2020_74288_MOESM1_ESM.xlsx-Table_3-Table_3_Differentially_expressed_transcripts_and_proteins_for_Ingenuity_Pathways_Analysis_IPA
Caption: differences in transcriptomes related to treatment with NP and TP using GeneChip Human Gene 2.**1**  Supplementary Tables
Genes (110): AFG1L AGL AHR ARRDC4 ATP5PF BCAS2 BRAT1 C1QA C1QB C1QC C3 C4A C5 C6 C7 C9 CASP3 CCL2 CCL24 CCPG1 CEBPA CEPT1 CFH CFHR5 CHAC1 CHCHD2 CIAO2B CXCL8 DCTN2 DCTN4 DDIT3 DDIT4 DHODH DHX40 DNAJB12 EGR1 EHMT1 ENSA EXOC5 FAM107B FMR1 FOXO4 GOLGB1 GPBP1 GPKOW GPR183 GSK3A GTF3C4 GTSF1 HDAC3 HERPUD1 HES1 HYPK INPP5B IRF1 IRF5 ITIH4 JUN KYAT3 LAMTOR5 LRRC4C LSM7 LYPLA2 MAFB MAP1S MBNL1 MORF4L1 MPHOSPH8 MPST MRPL11 MRPL55 MRPS7 MTSS1 MVD NDUFA5 NDUFV2 NRBP1 NTPCR PDXDC1 PFDN2 PPP1R27 PRKAB1 PRSS12 PTPN23 RARS2 RCL1 REPS1 RPLP2 RPS28 RUNX3 SCARB1 SCPEP1 SCRIB SERPINA5 SESN2 SLC44A1 SNRPC SNUPN STX6 TAPT1 TMOD3 TOLLIP TRIM24 TXNIP UBE2C UBE2J1 VAPB XTBD1 ZCCHC8 ZNF555
